Paper: PMC9959219
Source: Rummagene, which extracts columns of genes from supplementary tables. Genes are given as human symbols even where the study used another organism, and not in the table's order.

Column: ijms-24-04123.nxml--Gene
Caption: 1/13 genes to augment this function more for (E2)/P than CEE/MPA (Figure 1 and **Table 4**)  Between treatment effects [a] (CEE/MPA vs. E2/P FC ratios) from Q-PCR of the thirteen genes affecting the IPA function “breast carcinoma”. [b]: Literature findings concerning increased expression of the respective gene on “breast carcinoma”PRLMKi-67FBLN5CD80TNFRSF9IGF1ESR1BCL-2CAV1PGRANXA1FBXO4ERBB3
Genes (15): PGR TNFRSF9 ADIPOQ CD80 FBXO4 PRL FBLN5 ANXA1 ESR1 IGF1 MKI67 GADD45A ERBB3 ATF2 CAV1

Column: ijms-24-04123.nxml--Genes
Genes (11): CD80 IGF1 ESR1 TNFRSF9 ERBB3 PGR ANXA1 CAV1 FBXO4 FBLN5 PRL
